Paper: PMC6611763
Gene lists read by software from the paper's tables and supplementary files (Rummagene). Names were converted to human gene symbols, whatever the organism studied; row order is not kept.

Column: 41598_2019_Article_46139.nxml--Parameters
Caption: diagram of redundant analysis reflects the relationship between root growth and antioxidant capacity (Fig. **3**)  Correlation coefficients of first two RDA axes of root growth parameters and antioxidant capacity parametersSSCFPCSPCMDASODPODCATAPXPPOExplained fitted variation (cumulative)
Genes (6): PKHD1, PPOX, APEX1, SOD1, CAT, UCN3
